Paper: PMC13557522
Source: Rummagene, which extracts columns of genes from supplementary tables. Genes are given as human symbols even where the study used another organism, and not in the table's order.

Column: NRR-21-4474_Suppl2.pdf-52-interleukin-4
Genes (5): IL4, IL7, IL5, IL6, CXCL8
